Paper: PMC5946072
Source: Rummagene, which extracts columns of genes from supplementary tables. Genes are given as human symbols even where the study used another organism, and not in the table's order.

Column: ACEL-17-e12753-s002.xlsx-Motif-Gene_Name
Caption: and 826 in the old PBMCs with 778 overlapping sites (Figure 1b and Table **S1**)  Click here for additional data file
Genes (848): IRAG1, RALGDS, BCL2, SUN1, RFTN1, MGAT4C, HFM1, TPM4, CFAP74, TPH1, RYR2, DMXL2, CELF4, RORC, ABLIM1, PTPN5, MASP1, EPHB1, KIRREL3, NAGLU, SEMA4D, REEP6, EN1, NCALD, PRKCE, RPN1, MAEA, WDR87, SLC8A1, ODAD2, CYP11B2, UGGT2, HECW1, PLEC, CNPY1, PLCE1, PLEKHB2, UBE2E3, DIS3L, BPIFB1, CLPX, RPN2, E2F8, TMEM132B, RUNX1, NEK10, SPATA6, SLC13A4, UBE2K, DGKB, KCNG1, KDM2A, FOSL1, CAPN8, NPRL3, BCL2L14, B3GALT5, ZNF582, PIK3AP1, TSPEAR, RASGRF1, UXS1, CACNA1B, PLEKHA7, PTGS1, ASCC3, TXNDC11, GPC6, DOCK8, KCNC1, SHH, GRM5, KCNK5, SLC2A10, BOLA1, CACNA1I, DNAH17, ANKDD1B, RAF1, XYLT1, INTS4, LARP4B, MUC5AC, ABHD12, PPIL3, CTSZ, SCLT1, NTHL1, MAN1C1, ITGB6, FGGY, MLF2, UNK, PCSK6, CWF19L2, ABHD8, DGCR2, RAI1, RAVER2, ENOX2, BICC1, CYBC1, DHX33, DUSP8, SUN3, PLB1, LDLRAD4, MRPL43, FAM149B1, ANHX, SIL1, COTL1, PLXNC1, CEP164, ANKS1A, VASH2, CNTN5, RGS6, ABCC8, SCN4A, SSBP2, PKP2, GRB14, WWOX, ECHDC3, RGL1, SYNJ1, LRP5, SLC6A13, RPL23, RAD18, HPSE2, GRK1, FBRSL1, NELL1, DSC2, CACNA2D4, SCRN1, SLC15A1, ZNF442, BAZ1B, IL17C, CHLSN, DRD2, CCDC13, ANO3, CMTM7, COL5A1, LINGO2, BTBD9, CLDN18, SAMD9L, SYNJ2, TMEM130, ANKFY1, CHST15, RNLS, EDA, TRPV1, ADAMTS12, CEACAM4, CDKAL1, PPARGC1A, ITSN1, SH3BGRL2, DDX60L, TMCO4, ZNF536, OSBPL5, AVL9, ROCK2, AAMDC, PDE3A, HEMK2, MID1, NUDCD1, CAPN9, SLX1B, SLC22A24, QTGAL, BCL7A, INTU, AGAP3, STAU2, SHISA6, CCNY, C1orf159, SMC4, PCGF3, KIF1A, PPP1R3A, ZNF395, GMDS, SLC22A1, GRID1, SYNPO2, PTK2, RGS17, CHRM2, NDUFS2, CNTNAP5, PRR14L, ANXA6, MFN2, ALK, IQCE, RASA3, TMEM63C, GATA4, RAB38, CKM, PNPLA4, PFKP, MASP2, VGLL4, DENND3, GPLD1, CORO2A, CSPG4, DMD, ELK1, GEMIN5, FAT1, DEUP1, TTN, GRIK3, CCAR2, COG7, RUBCNL, SLC37A3, SH3RF1, ZNF593, NCSTN, COG5, ZMYM4, TRIM71, MRPL4, LRRC1, KCNK13, CRYZL1, GSK3B, IFT140, TRIM59, ARHGAP22, SYNCRIP, RICTOR, MDN1, TRPC3, RGL3, TFDP1, ZRANB3, MPP7, ABCG1, ZNF836, GPR157, FADS6, ERCC3, ZNF544, SLC2A13, WFDC1, NEUROD2, KCNIP1, ABRACL, JPH3, FAXC, PSPN, DYNC1H1, TNK2, TKT, EHMT1, CLK2, AMER2, OGA, RPL18A, HSPG2, RASL12, BTN3A3, PTPRT, SMAD3, FLNC, LRRFIP1, CYP3A7, JAKMIP1, UBE4B, SLC66A2, SEMA5A, CILP, PPP2R5C, ADAMTS2, SCARA5, TXNL4A, MOB3A, AP2A2, GCH1, TOP2B, ITPRID2, CLDN7, PRKAG2, GRIN2A, ERBB4, WDR59, MSANTD1, AP3D1, GOT1, LHFPL6, ADGRL1, MBP, SAMD12, HECTD4, DIP2C, SVIL, ZDHHC14, TBC1D5, MKRN3, ADAMTSL1, LYRM9, GTF2IRD2, SYT7, AMOT, SLC4A7, DKK2, PCGF1, SUSD1, CCT3, NUAK1, AHNAK2, ANXA13, IFT43, DCP1B, PYGL, IL1RAPL1, NAV1, HIP1, PLEKHA6, SLFN11, SCAF8, COL17A1, KDM5D, TNRC18, PHACTR1, FOCAD, MTNR1A, NUP210, SIAH3, KLF4, IRF2, C1GALT1, TPRG1, KHK, JCAD, NOL4L, TPTE, GAS6, RASGEF1B, EGFLAM, DPH7, SIGLEC11, EYS, DENND2A, SP100, NSD2, MICAL3, RPS6KA2, PNPLA7, ACSL6, MS4A8, RBMS1, IPO11, KCNN2, SLC7A13, SLC6A2, EPN1, GAMT, PTPRD, R3HDML, BRSK2, PAEP, FAM13A, STARD5, POR, NEURL3, PUM1, MGAT5, SUSD4, PSTPIP2, WBP2NL, ALDOC, ABCA4, CPAMD8, KIAA1549, AIM2, LRRC49, WNK2, HOXB3, OMA1, ZNF385D, RARS2, PREX1, RANBP3, TEAD1, STX1B, EMCN, ANGPTL6, ZFR, GPR39, NFATC3, HOXD1, BDNF, PCGF5, EHBP1, SYT5, THSD4, FBXO31, MAP3K14, PTPRN2, MAD1L1, MRPS25, KRCC1, FAM193B, ANKLE2, RCC1L, REEP1, TALDO1, BICD1, ENOX1, SIPA1L1, KCNN3, NFATC2, CCDC149, HCN4, SLC25A37, MORN1, CARMIL2, LRRC37A3, RYR3, SOBP, FRMPD4, LRRC74A, AP1B1, LTBP3, NFIB, QTMAN, RBMY1J, KLHL33, ANKRD11, CLMB, KIAA1755, EXOC6B, PRKG2, SAMD5, TAFA5, CRACR2A, NAP1L1, C8orf34, UHRF1, SYT10, CLIC5, AGPAT4, MYT1L, NECTIN1, HEY1, PDE11A, PTPRG, PTPN2, LARP1, GSG1L, SRP14, CELSR1, TMEM8B, BCAR3, ZNF337, CNDP1, NAF1, RFC3, ERC2, CRAMP1, MYT1, SERP2, PNMA6A, DAB2IP, ATXN1, PIK3C2B, CLIC6, EDC3, BCS1L, LPCAT1, SYTL3, BCL7C, ANK3, DOCK1, TLL2, BAIAP2, CHIT1, FAM193A, EBF3, IQSEC3, TMEM163, RFX3, ASB12, BNC2, LRBA, SNTN, BEGAIN, VAC14, ASTN2, INPPL1, AGT, DENND1A, NRG1, SYN2, PCDH15, MOB3C, ANKRD30BL, DBH, ZBTB12, TRIM2, TRABD2B, SHANK2, PTP4A3, ARHGAP39, GPR139, CYP19A1, LTA4H, HSP90AA1, CDK6, FZR1, RGS7, LRMDA, NOTCH1, TOX3, STXBP5, KSR2, TMEM131, SLC43A1, PTX4, GNA14, EPPK1, ITGAE, PCDH11Y, CYB5D2, RPRD1B, MAML2, COX7A1, FAM53B, DROSHA, SLC38A12, ARHGAP17, AUTS2, HIVEP3, SLCO5A1, GOLM1, SHANK3, ZNF750, LAMB1, OPLAH, PHKA2, CPNE4, CCDC88C, COL4A1, MEGF11, GRK5, SEMA6D, EFCAB11, GATAD1, ASIC2, NPAS3, CAV3, ZNF695, ZNF793, UNC79, STPG1, NAALADL2, DHRSX, MEIOB, DLGAP4, PCDHGA12, TOX2, KLHDC10, MTUS2, MATCAP1, ANK1, IQGAP3, PDZRN3, ANXA2, C1QTNF9, CNTNAP2, PPIE, TMPRSS2, ZNF804B, FPR1, PRR5, SLC25A36, MCC, MIPEP, ZNF526, STK3, CHMP4C, MGMT, TNR, PIEZO1, CGREF1, PCNX2, WNT4, ARSB, MUC4, TEX13B, ADD2, RSPH14, CACNA1A, CTNNA2, CBLN2, VDR, TM4SF18, INSR, AKAP8, NTSR2, NPTN, SORBS1, KRT37, HSD17B2, NRP1, CTPS1, ZMYND19, ITPKB, ATP2C1, ADPRHL1, GAK, IREB2, CPE, AFF2, DYNLT4, GOLGA3, AK8, DCBLD2, EPB42, SLC39A11, MYCT1, TFCP2L1, TINAGL1, PAX5, PCDH11X, RIMBP2, RASL10A, SHB, CYP4B1, ARHGAP20, FREM3, COL27A1, DCAF6, NOD2, CDH11, IGF2R, USP10, EPB41L2, USP5, WDR72, TMEM161A, RIOX2, IMMP1L, SGCG, COL2A1, ADRA1D, PDE2A, SMAD6, FBXO11, CCDC181, AXIN2, GRB10, MXRA5, PAK6, LPP, H3-3B, MRPL36, NDUFA10, CASZ1, SMG6, FREM1, LIMS2, LRRC75A, RPH3AL, SLC4A5, TESK1, JAZF1, ALG9, HOOK2, ESRRG, SLC25A48, DNAH5, NEURL1, ASAP1, CSMD1, CYP11A1, DPYD, SLC14A2, SCAPER, PARP16, WDR1, PAQR8, ATP1A3, TTC7B, PTPRS, KAZN, NUP210L, INSYN2B, PACS2, RNF170, TIAM2, FAM107B, EPB41L1, CD82, TNFSF9, PCDHGA2, LRRIQ3, IER3IP1, PLK3, ATG101, MACROD2, ARL17B, FLT4, HAPLN1, KRT83, SLX4, PSD3, EBF2, TMPRSS11A, BLOC1S4, TRAPPC9, GABRE, ADAT1, RSPO3, SLC45A4, ANKRD9, RASSF4, SHC2, RGS7BP, NOXA1, NPHP4, KCNK1, SMOC2, ZNF575, MAGI2, SEZ6L, SLC30A4-AS1, ANO10, GALNTL6, HASPIN, TNS3, PIWIL2, MED16, AGO2, SUN2, ATP13A2, CTNNAL1, KIF6, SDK1, RNF166, ALDH8A1, DDX19B, CLASP1, ZNF764, P3H2, KITLG, GAS7, ROBO2, GALNT9, ABTB2, CA5A, COL9A2, ZMAT4, CARMIL1, OLFM4, RHEX, ADGRA1, SLMAP, ODAD3, TXNRD1, ANKRD60, CHODL, ATP10A, SEPHS1, LILRB3, LIPI, FRMD4A, SLC38A10, AOPEP, ST6GALNAC1, CCDC171, PLAGL1, PRKCG, TMEM45B, SYNE2, WNT7B, DLX5, ZFHX3, HDLBP, TMEM186, GRIN2B, RPTOR, ZFYVE28, C1orf21, GRIA2, CAND2, ZNF396, NAT16, PIK3R5, LRRC15, ZFAT, ZNF573, TPM3, MED27, AKT1, COL4A5, FGF12, FLT3, UTRN, DIAPH3, STIL, CBS, EYA2, KHDRBS2, CHMP2A, KCND1, NCOA2, XRCC1, RARRES2, PCNT, GABRB3, FBXO46, CYB5R4, SUGCT, MAP2K2, GALNT7, FOXN3, LRRK1, KIF26B, CBFA2T3, ACTN2, KCNJ9, SMPDL3B, FAM171A1, PCDH18, ADAP1, NACC2, STK24, SP5, FCGBP, PRKCQ, ICA1
